Paper: PMC10757718
Gene lists read by software from the paper's tables and supplementary files (Rummagene). Names were converted to human gene symbols, whatever the organism studied; row order is not kept.

Column: 41423_2023_1112_MOESM1_ESM.docx-4-Gene
Caption: blockade than in those treated with any single drug alone (Fig. 1C–I, Supplementary Fig. **S1H–J**)  Supplementary materials
Genes (17): BEST1 CCR7 CD3D CD3E CD4 CD68 CD79A CD79B CD8A CD8B FSCN1 LAMP3 MS4A1 MS4A6A TUBB6 XCL1 XCL2
